Paper: PMC9509281
Source: Rummagene, which extracts columns of genes from supplementary tables. Genes are given as human symbols even where the study used another organism, and not in the table's order.

Column: 3481102.f1.docx-6-Gene_LDBlock
Caption: Table S1. Clinical assessments. Table S2. Constructed haplotype with PHASE. Table S3. Correlation between scale-wise progression. Table S4. Correlation between raw PD progression and PCA. Table S5. PC variance. Table S6. Genotype distribution of 30 SNPs. Table S7. Diversity of gene-PD-progression correlation among diverse populations. Figure S1. Flowchart of the study. Figure S2. Chrome-wise pairwise LD. A: PARK16 haplotype; B: SNCA haplotype; C: chr6snps; D: chr12snps. Figure S3. Flowchart of SNP preprocessing. Figure S4. Heatmap of the contribution of raw scale progressions to PCs derived from three types of PCA. A: contribution of motor scales of PC from motor PCA; B: contribution of nonmotor scales to PC from nonmotor PCA; C: contribution of all scales to PC from composite PCA. Figure S5. PCA of progression rate and 30 SNPs. A. PCA of progression rate; B. PCA of 30 SNPs  Click here for additional data file
Genes (14): PRKN BST1 PLA2G6 CCDC62 HLA-DRA RAB29 PTHLH MAPT NUCKS1 PARK7 GPNMB LRRK2 MAOB COMT
